Source: Rummagene, which extracts columns of genes from supplementary tables. Genes are given as human symbols even where the study used another organism, and not in the table's order.

Genes (19): AEN, NR3C2, STX16, TJP1, ZBTB34, SEC61A1, VEGFA, MFSD2A, NRP1, ACTB, MED28, CLASP1, JARID2, RAB4A, ZNF354B, ZMAT4, PTEN, ATF4, DHX33
Column: 12951_2024_3019_MOESM5_ESM.docx-1-Gene

Paper: PMC11613868
